Paper: PMC3116444
Gene lists read by software from the paper's tables and supplementary files (Rummagene). Names were converted to human gene symbols, whatever the organism studied; row order is not kept.

Column: v1.xml-Table_2-Gene
Genes (9): HABP2, IL1A, IL6R, ITGA2, NOS2, PPARA, TLR4, TNF, TNFSF4

Column: v1.xml-Table_3-Gene
Genes (5): HABP2, ITGA2, PPARA, TLR4, TNFSF4

Column: v1.xml-Table_4-Gene
Genes (5): HABP2, NOS2, PPARA, TLR4, VCAM1
